Gene lists read by software from the paper's tables and supplementary files (Rummagene). Names were converted to human gene symbols, whatever the organism studied; row order is not kept.

Genes (20): CARD9, CUL2, FUT2, GSDMB, IL10RA, IL18RAP, IL23R, INAVA, MST1, MUC19, NOD2, ORMDL3, PTPN22, RNF186, SLC22A4, SLC6A7, SP110, SP140, TNFAIP3, TNFSF15
Column: v1.xml--Select_IBD_Genes_Identified_by_ImmunoChip_1

Paper: PMC3735683
